Gene lists read by software from the paper's tables and supplementary files (Rummagene). Names were converted to human gene symbols, whatever the organism studied; row order is not kept.

Genes (5): EGFR ERBB2 ERBB4 IGF1R KDR
Column: ijms-22-12738.nxml--Inhibition_at_1_µM
Caption: of the obtained docking scores for original ligands and studied structures are provided in **Table 5**  AutoDock Vina’s docking scores (kcal/mol) for the target (7–16) and reference compoundsAblLCKPARPc-MetP38MAP/SorKDR/SorBRAF/copBRaf V600EWee1ROS1HER2ErbB4VEGFR1VEGFR2EGFR T790MRETTRKBALKMEK1BTKTRKAJAK3SYKTRKcAurora AAurora B

Genes (14): ALK BTK ERBB2 FLT1 JAK3 KDR LCK MAP2K1 MET NTRK1 NTRK2 RET ROS1 SYK
Column: ijms-22-12738.nxml--Kinase

Paper: PMC8657793
